Paper: PMC5189935 (part 6 of 7)
Gene lists read by software from the paper's tables and supplementary files (Rummagene). Names were converted to human gene symbols, whatever the organism studied; row order is not kept.

Column: pmed.1002201.s013.xlsx-HR-HER2-_deletion-12q13_12
Caption: HR−/HER2− samples in order to control for disease subtypes. Focal peaks are listed in **S4 Table**  Gistic2 results.(XLSX)  Click here for additional data file
Genes (319): KICS2 LETMD1 ARF3 KRT2 GPD1 TIMELESS SRGAP1 HOXC12 PPM1H RAPGEF3 SLC2A13 PKP2 USP15 HIGD1C WNT10B LACRT DDN DNAJC22 KRT7 C1QL4 CERS5 ADAMTS20 OR10A7 RDH5 CALCOCO1 NCKAP1L VDR FKBP11 NXPH4 MON2 ENDOU OR6C75 TBC1D30 ZC3H10 PRIM1 YAF2 PCBP2 AVIL TUBA1A MYG1 HOXC13 HNRNPA1 KRT83 OR6C65 SCAF11 DCD OR6C3 DGKA SPRYD4 PRR13 TBK1 MYL6 H1-7 NCKAP5L ANKRD52 SP1 SLC4A8 SHMT2 KRT6C FMNL3 EEF1AKMT3 SENP1 MMP19 ARHGEF25 ZCRB1 RASSF3 SLC48A1 ABCD2 AMHR2 MCRS1 LARP4 SCN8A TFCP2 FAM186B COPZ1 TMBIM6 OR6C76 PRPH BCDIN3D KRT8 KRT79 DCTN2 MYO1A KIF21A ASB8 ATP5MC2 ZNF641 STAT6 KRT81 CNPY2 ANKRD33 DNM1L C12orf56 IGFBP6 SLC39A5 KCNH3 ASIC1 SLC16A7 EIF4B ANP32D ZBTB39 SMARCC2 OR6C4 ORMDL2 NFE2 NAB2 TUBA1C SPATS2 ITGB7 STAC3 AMIGO2 KRT76 DRC2 AQP6 HSD17B6 SPRYD3 CDK2 ACKR5 GLI1 CTDSP2 CDK4 CCNT1 SP7 ATP5F1B INHBE ANO6 SLC61A1 ALG10B TMEM106C BLOC1S1 COL2A1 LALBA IL23A PPHLN1 KRT6A PFDN5 GXYLT1 MUCL1 KRT18 ATF1 BIN2 PIP4K2C OR10AD1 OR10P1 PUS7L MYL6B RPL41 HOXC6 NPFF PPP1R1A RPAP3 RACGAP1 DTX3 KIF5A KRT77 CNTN1 RHEBL1 KRT85 DIP2B MIP CS HDAC7 HOXC9 ITGA5 FAIM2 COX14 REDIC1 SLC38A1 TAFA2 AAAS PDZRN4 OR6C74 KRT71 LIMA1 PRKAG1 TUBA1B OR6C1 KRT75 RBMS2 RDH16 MBD6 AGAP2 ATP23 SMARCD1 OR9K2 ZNF740 RNF41 ATG101 CACNB3 KRT74 AVPR1A AQP2 CD63 NELL2 SARNP KRT6B DHH PTGES3 SOAT2 DAZAP2 OR8S1 DDX23 SYT10 FIGNL2 TAMALIN ESPL1 RND1 PRICKLE1 PCED1B GNS RARG KANSL2 ATF7 OS9 CSRNP2 STAT2 ZNF385A TARBP2 OR6C6 DBX2 NR4A1 SMAGP OR6C70 SDR9C7 LMBR1L PDE1B KRT84 FAM186A PRPF40B SLC11A2 NACA PFKM ACVR1B WNT1 HOXC4 TMEM117 CSAD ADCY6 GLS2 DNAJC14 HOXC10 PYM1 OR6C2 ARHGAP9 CELA1 R3HDM2 MARCHF9 ALG10 KRT1 SLC38A4 LRP1 IRAK4 FGD4 IKZF4 TAC3 APOF TMT1B ERBB3 ACVRL1 POU6F1 SLC38A2 TMPRSS12 HOXC5 LRRK2 SMUG1 LYLDT1 BAZ2A XPOT RAB5B OR6C68 KRT80 HOXC11 COXFA4L2 INHBC LRIG3 COQ10A KRT4 NABP2 CPNE8 B4GALNT1 NEMP1 KRT86 RXYLT1 RPS26 TWF1 DPY19L2 PAN2 NEUROD4 YARS2 CYP27B1 KRT3 HOXC8 TSPAN31 ESYT1 KRT82 GALNT6 TNS2 TMT1A CBX5 KRT73 SUOX KRT78 CCDC184 DDIT3 GPR84 KRT72 METTL1 PMEL GDF11 TSFM AQP5 ARID2 ITGA7 TROAP MAP3K12 GTSF1 PA2G4 TESPA1 KRT5

Column: pmed.1002201.s013.xlsx-HR-HER2-_deletion-4p16_3
Caption: HR−/HER2− samples in order to control for disease subtypes. Focal peaks are listed in **S4 Table**  Gistic2 results.(XLSX)  Click here for additional data file
Genes (140): USP17L5 PDE6B CCDC149 GRK4 MED28 FGFRL1 FAM193A MSANTD1 DEFB131A FGFR3 LYAR ZFYVE28 CFAP184 PPP2R2C GPR78 BOD1L1 TADA2B FAM53A SMIM20 SLIT2 SOD3 TBC1D19 MXD4 LDB2 CLNK TACC3 DGKQ PI4K2B MAEA TRMT44 SH3TC1 FAM184B NOP14 KIAA0232 ZNF595 RNF4 PSAPL1 LRPAP1 ZNF732 ACOX3 MAN2B2 DHX15 NSG1 ATP5ME WDR1 EVC DRD5 SEL1L3 CPEB2 RGS12 MRFAP1L1 ABLIM2 PACRGL LCORL C1QTNF7 CPLX1 NELFA ZNF718 MSX1 TBC1D14 MRFAP1 S100P CPZ SLC75A1 LETM1 EVC2 BLOC1S4 TMEM128 OTOP1 LAP3 NKX3-2 ZNF721 JAKMIP1 CYTL1 MYL5 BST1 TMEM175 FGFBP1 CD38 CC2D2A GBA3 USP17L2 PCGF3 HMX1 SORCS2 DOK7 ANAPC4 TMEM129 ADGRA3 CCKAR SEPSECS SH3BP2 ZCCHC4 UVSSA CRMP1 LGI2 HTT GAK NSD2 HTRA3 ADRA2C KCNIP4 CLRN2 TAPT1 SLC34A2 SPON2 RAB28 IDUA WFS1 ADD1 HAUS3 NCAPG SLC2A9 PIGG NICOL1 SLC26A1 PPARGC1A SLBP FGFBP2 ASPNAT QDPR SLC49A3 HS3ST1 RBPJ STK32B ZBTB49 AFAP1 CTBP1 ZNF518B PROM1 RNF212 ZNF141 POLN GRPEL1 HGFAC STX18 TNIP2 FBXL5 DCAF16 ZBED11

Column: pmed.1002201.s013.xlsx-HR-HER2-_deletion-17q21_31
Caption: HR−/HER2− samples in order to control for disease subtypes. Focal peaks are listed in **S4 Table**  Gistic2 results.(XLSX)  Click here for additional data file
Genes (400): KRTAP9-2 KRT40 KRTAP9-3 MYCBPAP HSPB9 KRTAP4-8 C17orf67 CAVIN1 CSH1 PPM1D KRT17 LSM12 MEIOC CSF3 KRTAP9-1 KRTAP4-12 B4GALNT2 STAT3 CACNG1 CACNA1G ANKFN1 SP2 KIF18B WNK4 CASC3 NSF LUC7L3 KLHL10 ERN1 KRT20 TMEM92 CFAP97D1 DBF4B CBX1 RAB5C XYLT2 TMUB2 HOXB1 MEOX1 SLC25A39 HOXB5 ARL4D MSL1 KRT33A KRT10 COASY CACNG5 GH1 KAT7 AOC3 HDAC5 INTS2 HOXB2 DYNLL2 UTP18 CDK5RAP3 NR1D1 MED24 KRTAP16-1 RPRML HOXB13 PRR29 MBTD1 KRT27 COL1A1 SMARCE1 CSHL1 NT5C3B MED13 CCR10 NAGLU RAMP2 CCDC47 ITGB3 PRKCA WIPF2 TMEM101 CD79B GIP HSD17B1 IGF2BP1 KRT15 PSMC5 KRTAP4-7 CALCOCO2 KRT25 NFE2L1 WNT3 CEP112 NGFR HOXB3 DLX4 UBE2Z GRN FAM171A2 RAPGEFL1 STRADA CUEDC1 TRIM25 KRT34 KRTAP4-3 DCAKD KRTAP3-3 PPM1E RNFT1 LRRC37A3 MARCHF10 PTRH2 MAP3K3 GPATCH8 AXIN2 KRT24 KCNH6 IFI35 LRRC37A2 HROB RUNDC3A CNTNAP1 KRTAP3-1 HOXB4 TMEM106A RND2 OR4D1 KRT39 FZD2 OR4D2 GH2 ACE TNS4 TOM1L1 BRCA1 MILR1 LRRC3C SCPEP1 KRTAP9-4 HOXB8 TBX21 PECAM1 SPAG9 FTSJ3 ETV4 SLC35B1 KRT36 KRT38 KRTAP4-2 HOXB7 C1QL1 GFAP PPY KRTAP2-2 NME1 SCN4A SMURF2 RARA KRT14 SPATA32 PLCD3 ATP6V0A1 SP6 EZH1 TLK2 EPX PITPNC1 TBKBP1 TBX2 EPN3 TRIM37 ATP5MC1 HSF5 MTMR4 MLX SNX11 FKBP10 KRT26 RNF43 KRT13 MPP2 FAM117A KRTAP2-4 COPZ2 HOXB6 PNPO LRRC37A HLF DNAJC7 GDPD1 ARHGAP27 DHX40 G6PC1 RAD51C CCR7 HAP1 STAT5B GNA13 GOSR2 TOB1 HEATR6 APPBP2 CNTD1 TUBG1 GJC1 CSH2 MRPL27 VMP1 MPO NBR1 SMARCD2 TMEM100 G6PC3 AARSD1 CHCT1 THRA PRR11 PLEKHM1 LIMD2 SEPTIN4 LRRC59 ACSF2 GJD3 OSBPL7 SPATA20 KRTAP4-6 JUP HEXIM2 MSI2 NMT1 DGKE KRT33B NXPH3 KCNH4 NACA2 VEZF1 KRTAP4-1 AOC2 KRT32 KANSL1 TOP2A EME1 ABI3 DDX5 TUBD1 BCAS3 NAGS KRTAP4-11 KRT37 EIF1 UBTF KRT19 ABCC3 PDK2 CD300LG KRTAP9-9 TBX4 NPEPPS KRTAP1-1 TSPOAP1 GAST PCTP SNF8 SCRN2 NME2 ANKRD40CL KRTAP4-4 CA10 HELZ SKA2 KRTAP17-1 SRSF1 PHB1 APOH PHOSPHO1 KRT9 COIL PRAC2 RUNDC1 TAC4 RPS6KB1 ZNF652 CRHR1 KRT35 HEXIM1 PSMD3 SPPL2C TEX14 COA3 KRT28 CYB561 KAT2A MRC2 ARL17A CACNG4 SGCA KRTAP1-3 HIGD1B KRTAP4-5 SAMD14 ACBD4 PLEKHH3 SLC4A1 DLX3 RGS9 ADAM11 NOG ARL17B RETREG3 NOL11 STXBP4 KLHL11 MPP3 DDX42 TTLL6 NKIRAS2 TANC2 ODAD4 KRTAP1-5 CA4 EFTUD2 DUSP3 KRTAP9-8 KRTAP2-1 PYY KRT23 KPNB1 EFCAB13 CDC27 AKAP1 MMD VAT1 CNP LRRC46 COX11 KRT222 TACO1 LPO DNAAF19 MRPS23 IGFBP4 PSMC3IP MKS1 KRTAP3-2 P3H4 GNGT2 STH EFCAB3 KRTAP4-9 SUPT4H1 SPOP DCAF7 CLTC ASB16 ACLY ITGA2B GSDMA ZNF385C BRIP1 MAP3K14 DHX8 WFIKKN2 ICAM2 HOXB9 ANKRD40 KIF2B MRPL10 PRAC1 SKAP1 CEP95 PRR15L VPS25 POLG2 KRT31 STAT5A CHAD MAPT TEX2 BECN1 PSME3 NME1-NME2 ITGA3 YPEL2 KRT12 HCRT SMG8 GHDC USP32 METTL2A CCDC43 CDC6 BPTF MYL4 SOST RSAD1 PPP1R9B DHX58 RPL27 PSMD12 FMNL1 WNT9B KRT16 TUBG2 ATXN7L3

Column: pmed.1002201.s013.xlsx-HR-HER2-_deletion-9q21_13
Caption: HR−/HER2− samples in order to control for disease subtypes. Focal peaks are listed in **S4 Table**  Gistic2 results.(XLSX)  Click here for additional data file
Genes (136): CCL19 POLR1E DNAJB5 SPATA31G1 NMRK1 GRHPR SPATA31D4 TLE4 TRMT10B TMEM8B FRMPD1 C9orf85 TRPM3 ZNG1F PABIR1 FAM221B RECK CARNMT1 FOXD4L3 GLIPR2 GALT HRCT1 TLN1 RFK GNAQ RUSC2 UNC13B SIT1 MAMDC2 PTAR1 C9orf57 SPATA31D1 FOXD4L5 SPATA31A1 ABHD17B NUDT2 ATOSB MYORG PAX5 ZCCHC7 MSMP CNTFR SPAG8 SLC25A51 PRKACG FANCG TMEM252 DCAF10 FOXD4L6 RPP25L GNA14 PGM5 SPMIP6 DCTN3 PRUNE2 SMC5 SPATA31A6 ZNF658 ARID3C CCL21 CA9 ENTREP1 CNTNAP3B OR13J1 PIP5K1B ANKRD20A1 CCL27 GNE HINT2 PIGO PRSS3 GBA2 DNAI1 SHB RNF38 FXN RASEF TPM2 VPS13A OR2S2 PSAT1 EXOSC3 CCIN ZNG1E SPATA31A3 FOXB2 OSTF1 NPR2 UBE2R2 CEMIP2 GCNT1 KLF9 FOXD4L4 C9orf40 DCAF12 CLTA APBA1 FBXO10 SPATA31F1 ZFAND5 ZBTB5 TOMM5 TRPM6 ARHGEF39 SPATA31A5 TMC1 KIF24 ANXA1 CNTNAP3 ENHO RORB MELK ALDH1A1 TESK1 PCSK5 TLE1 ALDH1B1 CCDC107 UBAP2 CFAP95 CIMIP2B UBAP1 GDA CEP78 ANKRD18A TJP2 RGP1 CREB3 IGFBPL1 FAM219A IL11RA CD72 SPATA31A7 VCP SIGMAR1 STOML2

Column: pmed.1002201.s013.xlsx-HR-HER2-_deletion-16p13_3
Caption: HR−/HER2− samples in order to control for disease subtypes. Focal peaks are listed in **S4 Table**  Gistic2 results.(XLSX)  Click here for additional data file
Genes (220): EEF2KMT RPL3L SOX8 DNAJA3 CLEC16A NUBP1 MGRN1 TPSG1 IL32 TPSB2 ECI1 TMEM114 RAB26 NLRC3 TBL3 IFT38 NUBP2 ABAT ZNF263 MSLN TBC1D24 UNKL ERCC4 C1QTNF8 LMF1 CDIP1 CLCN7 GLIS2 CACNA1H NHLRC4 VASN MCRIP2 C16orf90 UBN1 TPSAB1 GFER ZNF598 CIITA NAA60 STUB1 PRSS41 BICDL2 LITAF RBFOX1 ADCY9 NPRL3 MSRB1 PDIA2 PKD1 WFIKKN1 MPG PRSS21 OR1F1 KREMEN2 NPW CLDN9 CAPN15 HBM NTHL1 FBXL16 RHOT2 GREP1 TRAF7 SPSB3 ZNF205 PAM16 JMJD8 MEIOB ARHGDIG HCFC1R1 FAHD1 ZNF597 HMOX2 DNASE1L2 DNASE1 RHBDF1 FAM234A DECR2 TEKT5 ABCA3 SNX29 HBZ NMRAL1 DNAAF8 ROGDI GNG13 CASKIN1 CCDC78 SOCS1 TMEM204 ALG1 WDR24 ZNF200 PTX4 ZSCAN32 MLST8 PAQR4 TSC2 SNRNP25 CORO7-PAM16 RMI2 PRR35 HAGHL NME3 POLR3K CCNF CRAMP1 TFAP4 SSTR5 NTN3 FLYWCH2 TVP23A RGS11 PGP UBALD1 ANKS3 NOXO1 SLX4 SEC14L5 PRSS33 GNPTG PRM3 UBE2I RAB40C RPS2 RNF151 HBA2 DEXI TNFRSF12A CIAO3 RSL1D1 PRSS22 THOC6 CORO7 TELO2 NHERF2 TIGD7 IFT140 METRN RAB11FIP3 TNP2 CHTF18 PRM2 PKMYT1 CREBBP RHBDL1 MRPL28 ZNF75A SRRM2 SRL BRICD5 EMP2 C16orf96 NUDT16L1 E4F1 AMDHD2 SYNGR3 PRSS27 TRAP1 FLYWCH1 TNFRSF17 ATF7IP2 METTL26 SNN PPL CARHSP1 PMM2 NME4 NAGPA SHISA9 CEMP1 PRM1 AXIN1 TEDC2 MAPK8IP3 ANTKMT MRPS34 BAIAP3 ZNF500 RPUSD1 USP7 IGFALS PIGQ TMEM186 OR2C1 HBQ1 ZG16B RNPS1 TPSD1 ZNF213 WDR90 C16orf89 ELOB HBA1 PDPK1 LUC7L ZC3H7A KCTD5 MMP25 ATP6V0C ZSCAN10 UQCC4 METTL22 PGAP6 GLYR1 NDUFB10 GSPT1 HAPSTR1 CPPED1 CLDN6 TSR3 TXNDC11 MEFV ZNF174 EME2 HS3ST6 GRIN2A MRTFB HAGH CCDC154

Column: pmed.1002201.s013.xlsx-HR-HER2-_deletion-5q33_3
Caption: HR−/HER2− samples in order to control for disease subtypes. Focal peaks are listed in **S4 Table**  Gistic2 results.(XLSX)  Click here for additional data file
Genes (24): IL12B CCNG1 RNF145 GABRA6 ZBED8 C1QTNF2 TENM2 NUDCD2 MAT2B GABRG2 HMMR GABRA1 CCNJL GABRB2 PTTG1 PWWP2A TTC1 RARS1 UBLCP1 ADRA1B SLU7 WWC1 ATP10B FABP6

Column: pmed.1002201.s013.xlsx-HR-HER2-_deletion-11q13_4
Caption: HR−/HER2− samples in order to control for disease subtypes. Focal peaks are listed in **S4 Table**  Gistic2 results.(XLSX)  Click here for additional data file
Genes (1230): MMP7 CRYAB CEP126 TIGD3 OR4D6 USP28 PCSK7 HBB RBMXL2 CCDC88B PLAAT2 BCL9L POU2AF1 OR5A2 CCDC89 PLEKHA7 OR1S1 OR4A5 MAP4K2 CREB3L1 FAM180B POU2F3 ZPR1 SHANK2 MTMR2 CWF19L2 STARD10 LDLRAD3 LRRN4CL OR5F1 CD6 TRIM22 OR51E2 TRPM5 NARS2 PRPF19 SPINDOC MRGPRX4 GPHA2 OR4C45 ADAMTS15 OR5L2 CCDC82 CABP2 MS4A10 B3GAT1 DENND2B ALDH3B1 TSPAN18 C2CD2L RHOD IGSF22 DPF2 BIRC3 PLEKHB1 SLCO2B1 C2CD3 FAU CCDC87 UVRAG TRAPPC4 PIWIL4 TRIM66 POLD3 CASP4 SC5D C11orf86 TYR TSSC4 OR5P3 DEPDC7 OR8H1 ALG8 P2RY6 ARHGEF12 CD5 SLC15A3 TMEM109 SIRT3 SYT7 NXPE4 BCO2 CREBZF OR2AG1 KCNA4 SAC3D1 EPS8L2 ZNF195 RPS25 TRIM49 ARL14EP CDKN1C ANKRD13D CARS1 BTG4 ZNF143 MS4A3 RAPSN MS4A7 KDM4E FOXR1 ALX4 RCOR2 DDB2 IRF7 XRRA1 TPH1 RAG1 MPEG1 SLC22A6 PYGM STX3 IZUMO1R NUDT8 CAPN1 PPP1R14B OR4C16 NUDT22 HPX OR9G4 STIP1 ASCL2 ARAP1 OR52N4 THY1 RASSF10 MTCH2 FLRT1 NADSYN1 KIAA1549L TRPC6 MFRP PTPRJ OSBP SNX15 OR56A3 CD59 TIRAP SSRP1 DEFB108B PHLDB1 BARX2 RPL27A STT3A SWAP70 SPI1 NHERF4 B3GNT6 ZDHHC5 HNRNPUL2 BAD OR8I2 PPFIA1 MRPL17 OR6X1 TRIM64C CCND1 OR4C46 SIK2 PAAF1 INPPL1 TSG101 AAMDC C11orf42 PLAAT3 SCGB1C1 OR5T2 CARD16 CRY2 MYO7A ART1 CCKBR WNT11 OR4S1 CCDC73 OR51V1 ANKRD42 LAMTOR1 PRG3 APIP SLC22A25 OR56A1 DKK3 LPXN EEF1G ANO1 OR51I1 RHOG ARHGAP32 ANO3 RAB38 CNTN5 UBASH3B FAM76B CLPB HYOU1 TMEM9B TMEM134 RBM7 PELI3 GRM5 OR51M1 CALCA OR2D2 ANGPTL5 EMSY NDUFC2 NXPE1 ELP4 KRTAP5-10 SLC22A12 HYLS1 MED19 FOXRED1 OR8K5 NAA40 SORL1 DNAJC4 MPZL2 CLP1 FOLR3 ETS1 NAT10 CENATAC SPA17 GLB1L3 KCNE3 SLC22A10 EFEMP2 OR6A2 NDUFV1 TLCD5 OR8D2 OR52N2 GSTP1 FADS2 SLC22A24 YPEL4 GRAMD1B NRGN ELF5 CCDC81 DCDC1 SCGB2A1 SPON1 H2AX PTS RIN1 RNF121 SMCO4 RTN3 MS4A2 OR52K1 FOLH1 OR10A4 MS4A14 FZD4 BRSK2 AMBRA1 COX8A RNF214 CTNND1 CFL1 OR10W1 RELT SCUBE2 TMEM216 EHD1 LAYN TBX10 UBXN1 SLC3A2 OR5D16 WDR74 KRTAP5-3 OR5B21 DAGLA SIGIRR MOB2 MARK2 LRTOMT TNNT3 KRTAP5-5 CPSF7 TBCEL PITPNM1 GLB1L2 KCNJ5 OR5M9 OR51E1 PHOX2A RAB6A MRPL49 MMP12 THYN1 VWA5A SRPRA NXPE2 NLRX1 CTSW SNX32 SYT8 UBQLNL SIRAL1 PTH OR8H3 SLC5A12 FUT4 SLC1A2 KCNK4 OR5D18 DTX4 KMT5B QSER1 TUT1 ADAMTS8 CELF1 COA4 EIF3F OR5AK2 TIMM10 OR52K2 CFAP300 TCN1 TRIM44 TMEM151A DRAP1 PACSIN3 JRKL FLI1 OR4D10 MS4A8 HSPA8 VPS26B OR5B2 LRP4 BANF1 OR52B6 RPS3 ACCSL LRP5 OR52E6 IFT46 PPME1 TIMM8B OR52M1 KDM4D LTO1 PRDM10 DNAJB13 DYNC2H1 LSP1 OR6Q1 OR51F2 KRTAP5-8 FHIP1B NRIP3 ANO9 IFITM2 HTR3B DDB1 RBM4B DPAGT1 OR2AG2 OR4P4 MAPK8IP1 TRIM3 ARHGEF17 ARRB1 ACER3 TRIM64 OR8B12 CTSD DNHD1 OMP EXT2 PANX1 PHLDA2 DDX10 TRIM6-TRIM34 HEPN1 RPS6KA4 SYTL2 CDHR5 IGF2 RAB39A NAP1L4 UPK2 OR4D9 OLFML1 KCTD14 UCP3 CRACR2B OR5T1 ARHGAP42 UBTFL1 GAS2 ZDHHC13 TPCN2 SNX19 CASP5 PAMR1 OR51G2 NLRP10 POLR2G IL10RA SLC29A2 PPP2R1B OR6T1 TRIM5 TMEM126B PSMA1 SLC25A45 TRIM64B KDM2A AQP11 ARCN1 NUCB2 C11orf58 TESMIN VWCE OR5AN1 OR5AP2 PRR5L CIMAP1A RBM4 TTC36 OR4C12 MRGPRF BKGD OR10G4 INS TMEM80 OOSP2 KBTBD4 SLC35C1 ACTN3 UBE4A SCGB1D1 HEPHL1 CSTPP1 CLMP DPP3 GDPD5 SRSF8 PPP1CA MMP3 FAR1 OR5P2 P2RY2 KRTAP5-4 CYB561A3 DDX25 PLCB3 OR52E8 OR51B2 MS4A6A NCAPD3 KRTAP5-2 OR56A5 KCNQ1 OR51A7 RPUSD4 SYVN1 ART5 OR5M8 F2 CYB5R2 CXCR5 MCAM RRAS2 TAF6L JAML CARNS1 LRRC55 PDE3B RBM14 DNAJC24 MYOD1 CD151 IFITM10 SLC67A1 SCN2B TMEM135 OR51B5 BBOX1 PAFAH1B2 BTBD18 CAPN5 SAAL1 KCNK7 NDUFS8 MS4A15 STIM1 SF1 APBB1 OR5W2 SPATA19 C11orf21 CD3G ARHGAP20 OR10A2 SPCS2 CNOT12 P4HA3 OR4A16 OR5B3 APOA4 CDCA5 TNNI2 VEGFB MAML2 RAB3IL1 PDGFD SVIP C11orf96 PSMD13 INTS4 TENM4 OR52W1 C11orf65 NKAPD1 SDHD CLDN25 OR9G9 KRTAP5-6 DGAT2 CDON OR51G1 MRGPRX3 RNF169 IGHMBP2 OR4C13 KLHL35 OR4C15 NDUFS3 FERMT3 TMEM25 C11orf87 SLC22A11 PACS1 ZFP91 MUS81 SPTY2D1 LTBP3 HTATIP2 E2F8 LIN7C FADS3 TBC1D10C SYT13 KCNC1 TRIM21 PIDD1 GLYAT SIDT2 OR8D4 TMEM218 RCN1 UNC93B1 OR8J3 MPPED2 OR51A2 FYRD1 MADD C1QTNF5 OVOL1 DBX1 MS4A12 PDHX RTN4RL2 BSX CCDC86 FOLR2 CWC15 SESN3 ZBTB44 AMOTL1 ZNF408 EHBP1L1 HRAS SIAE TMPRSS5 MRGPRX2 MTNR1B POLD4 FAM89B PGA4 SF3B2 CEND1 OR51T1 SLC36A4 OR10V1 RNH1 CHST1 MRPL48 OR8B3 CAPRIN1 POU2AF3 ESAM MS4A13 TAF10 OR9G1 OR10G7 ZW10 TRIM68 TP53AIP1 MSANTD2 APOA1 FXYD2 SAA2-SAA4 LGR4 NTM CARD18 LGALS12 NXF1 OR52R1 OR8J1 OR52A1 ASCL3 PATL1 ROBO4 FREY1 C11orf24 OR8A1 CHRDL2 DDIAS OR4C6 CFAP68 OR52E2 PPP6R3 GPR137 CCDC90B FXYD6-FXYD2 GATD1 PRDM11 TMEM126A IL18 SIPA1 MS4A1 GTF2H1 ZNRD2 CATSPERZ PTPN5 SLC39A13 TOP6BL ELMOD1 ANKK1 TMEM41B CHRM4 MSANTD4 FDXACB1 MACROD1 DENND5A TRIM49D2 OVCH2 AHNAK CTSC PATE3 SERPING1 ME3 TOLLIP SYT12 CPT1A PUS3 MMP8 KCNJ11 HMBS OR51A4 OR9I1 CCS ZNHIT2 OR8U8 ARHGAP1 UBQLN3 TRAF6 SAA4 TMPRSS4 TECTA EIF1AD GRIA4 NECTIN1 PRMT3 POGLUT3 FSHB ARFGAP2 AP2A2 TEX12 ZNF215 HTR3A BET1L OTUB1 APLP2 LRRC32 OR4A47 APOC3 POLR2L GANAB NAALAD2 PGA3 RAG2 ZFPL1 ILK OR5B17 ABCG4 ROBO3 GLYATL2 SAA1 OR8G1 OR8B4 MUC15 SCGB2A2 STX5 SMTNL1 AMPD3 SSH3 CDK2AP2 RRP8 POLA2 OR10G8 OR56B4 RBM14-RBM4 OR52A5 OR5L1 PRDX5 OR4S2 CUL5 VSTM5 TKFC TREH MOGAT2 TRIM77 GUCY1A2 C11orf71 PPP2R5B KRTAP5-1 RNASEH2C ABTB2 HBG2 B4GALNT4 BATF2 OR56B1 MMP13 USP47 GLYATL1 SLC37A2 TRIM48 MS4A5 CKAP5 TMEM45B CSNK2A3 OR5M3 KAT5 OR8U1 MEN1 RIC8A PKNOX2 SOX6 FGF3 KBTBD3 ANO5 OR4X2 LIPT2 UCP2 CASP12 TH AASDHPPT KIRREL3 KRTAP5-11 INS-IGF2 B3GAT3 TALDO1 TMEM86A OR8B8 OR10AG1 DCPS CEP57 ZC3H12C PARVA SELENOH GAL OR9Q2 RAB30 PATE2 OR52I2 RPLP2 FOSL1 LDHA PRRG4 CDC42EP2 POU2AF2 TSPAN32 BSCL2 OR9Q1 SCGB1A1 KMT2A OR52E4 OR52B2 ALDH3B2 NEU3 OR4C11 DDX6 APOA5 IMMP1L CD82 LRFN4 FRMD8 FAM111A DEAF1 OR52L1 HIKESHI ATP5MG MRGPRG IFITM3 USH1C FADS1 SLN APLNR PRCP MRGPRD CASP1 VPS11 RPS13 CSTF3 TMX2 GALNT18 IRAG1 ARFIP2 ATG2A NCR3LG1 GRK2 PGAP2 SCGB1D2 TM7SF2 OR10A6 CNTF P2RX3 PHF21A TMEM123 HBD HBE1 LRRC56 SCN4B OR4D11 NLRP14 MYRF CAT OR52N5 PEX16 ZP1 INCENP TMEM223 HOATZ DRD2 USP2 MYBPC3 ACRV1 FANCF HINFP FOLR1 VPS37C CEP295 OSBPL5 INTS5 FJX1 OR8K3 CHID1 GAL3ST3 TRIM29 OR5J2 PTPRCAP CCDC34 UEVLD SPTBN2 MRGPRE CTSF PRG2 SDHAF2 CABP4 PANX3 RCE1 BRMS1 IL18BP EIF4G2 ZBED5 BLID TMEM138 ATL3 RASSF7 SBF2 FEN1 TCP11L1 TRIM51 OR10S1 ARL2 MED17 OR10A5 ADM SPDYC CTR9 MMP26 SMPD1 LRRC10B CATSPER1 TRIM34 DDI1 PCF11 OR4D5 LUZP2 LRRC4C PTGDR2 RIC3 PICALM OR5B12 OR5A1 TUB SLC17A6 CCDC85B CHKA TMEM225 AKIP1 OR5M10 OR52N1 OR4X1 OR4A15 TSGA10IP RAB1B KLC2 ACCS TPP1 OR51S1 ASRGL1 TSKU MRPL16 PCNX3 BEST1 SCT MICAL2 OR5D13 EXPH5 TSPAN4 SERPINH1 GDPD4 ZBTB16 IPO7 TMEM179B DSCAML1 HEPACAM ACAT1 DLG2 CD3D CADM1 MAP3K11 OR8K1 OR10Q1 SLC37A4 ENDOD1 CDC42BPG NUP160 SLC43A1 CD44 MRE11 ST14 OR51F1 OR8H2 PLAAT4 ESRRA DCHS1 TMEM132A OR10A3 RASGRP2 SAXO4 ALKBH8 PIK3C2A OR51Q1 SAA2 OR5M11 MYEOV NAALADL1 TP53I11 CD81 JHY MRPL11 OR4C3 C11orf68 NDUFC2-KCTD14 MMP1 ALG9 CEP164 CLNS1A LARGE2 CRTAM PSMC3 ACP2 PAX6 HSD17B12 OR5AS1 BUD13 EED OR2D3 PATE4 OR52D1 CHORDC1 PLET1 ATM LMNTD2 MRGPRX1 PHRF1 GPR83 THRSP CST6 CYP2R1 BBS1 THAP12 RRM1 ACY3 FTH1 OR52B4 FIBIN REXO2 WT1 RDX WEE1 PDE2A NNMT TMPRSS13 KCTD21 PGM2L1 DEUP1 NR1H3 OR8G5 GAB2 PPFIBP2 RAD9A IGSF9B AIP HBG1 EHF RELA ATG16L2 MUC2 FAT3 KCNJ1 NOX4 OR51D1 OR8U3 CBL USP35 OR5I1 PTPMT1 MTA2 MS4A6E IFITM1 RPS6KB2 GNG3 FGF4 YAP1 TTC12 OR51B4 TAGLN MUC5B PNPLA2 RNF26 TIMM10B CD3E LDHC CNGA4 RNF141 ANAPC15 SCYL1 TRIM6 SLC43A3 HARBI1 STK33 KRTAP5-7 CHRM1 COMMD9 ACAD8 SLC25A22 OR1S2 NFRKB FKBP2 EI24 SYT9 EIF3M UQCC3 OR51L1 SLC22A8 VSIG2 PIH1D2 CSRP3 PAK1 EML3 GPR152 ATG13 ST3GAL4 ABCC8 KIF18A RSF1 MUC6 ROM1 LMO1 OR52I1 PC PGA5 SLC35F2 OR5AR1 BTBD10 COPB1 SLC6A5 TAF1D PGGHG NPAS4 HSPB2 SCGB1D4 DHCR7 ZDHHC24 IFTAP PGR CAVIN3 MRPL23 DLAT CD248 HIPK3 FNBP4 CORO1B OR8B2 FBXO3 ANKRD49 FXYD6 OR2AT4 OR5M1 MAJIN SCN3B CHRNA10 ZNF214 OR4B1 OR51B6 TRPT1 NCAM1 OR6M1 FEZ1 FAM181B NLRP6 OR8D1 SLC22A9 NRXN2 GRIK4 ZBTB3 JAM3 BACE1 FAM168A DCUN1D5 MMP10 OR56A4 FAM111B YIF1A AGBL2 BIRC2 OPCML PKP3 SART1 LDHAL6A NELL1 KRTAP5-9 ALKBH3 NAV2 NUP98 OAF SIK3 BDNF DGKZ DIXDC1 OR5D14 TTC17 PLAAT5 PTDSS2 CTTN NUMA1 MAP6 MS4A4A MRPL21 METTL15 CHEK1 MPZL3 SERGEF FIBP HPS5 PRSS23 DRD4 C11orf91 ZFTA OR5T3 DUSP8 OR10G9 PATE1 OR51I2 TCIRG1 TRMT112 UBE2L6 OR52J3 CCDC15 TTC9C C11orf16 OR52H1 IFITM5 INSC FGF19 TEAD1 FADD CALCB CSKMT API5 LMO2 MMP20 CLCF1 C11orf52 MDK CCDC83 DRC12 ZNF202 NPAT CNIH2 FDX1 FCHSD2 LYVE1 TMEM258 MMP27 C1QTNF4 BMAL1

Column: pmed.1002201.s013.xlsx-HR-HER2-_deletion-15q22_31
Caption: HR−/HER2− samples in order to control for disease subtypes. Focal peaks are listed in **S4 Table**  Gistic2 results.(XLSX)  Click here for additional data file
Genes (543): UACA RSL24D1 NDN ITPKA WHAMM DLL4 SENP8 TLNRD1 PSTPIP1 LMAN1L CCNB2 PML SEMA4B MAP2K5 TMCO5A OTUD7A ARPP19 SORD NRG4 MTHFS CATSPER2 NR2F2 ATOSA IQGAP1 ALDH1A2 SNRPA1 CCDC33 SCG3 FURIN IREB2 GPR176 ARHGAP11A PGBD4 PRMT2IP CHAC1 TIPE3 IQCH NIPA1 PATL2 DUOX2 LRRC28 SLCO3A1 TSPAN3 SLC12A1 ATP10A DTWD1 ZFYVE19 PEX11A ADAMTSL3 RASGRF1 GABRB3 FOXB1 FGF7 FAN1 PDIA3 NDUFAF1 INTS14 RPS17 AQP9 RTF1 PKM DENND4A ITGA11 FBN1 VPS18 CDIN1 BCL2A1 COX5A ADAMTS7 SNRPN WDR93 ALPK3 SERF2 GNB5 SV2B UNC13C CIMAP1C PARP6 PPIP5K1 EID1 RASGRP1 LRRC49 DUOXA2 MFGE8 CSNK1G1 CRTC3 GOLGA8G ATP8B4 TLE3 EHD4 DAPK2 SRP14 USP8 ADAMTS17 KIF7 CORO2B HERC2 GTF2A2 TMEM62 DUOXA1 NPAP1 ZNF106 FAH PCSK6 RLBP1 DMXL2 DNAJC17 LCMT2 CCNDBP1 RHCG AVEN ZNF592 BAHD1 C15orf40 GOLGA6L10 BNIP2 PIGB NGRN SPRED1 CHRNB4 ARPIN-AP3S2 MYO5A CA12 NEDD4 RFX7 JMJD7 CSK PRTG GCHFR CYP19A1 PPCDC MYZAP TRPM7 KIF23 TJP1 PIF1 CDAN1 SLC27A2 SPTBN5 TPM1 RPL4 SLC30A4 TM2D3 EIF3J SLTM PLA2G4D STRC ONECUT1 UBE2Q2 ENTREP2 THBS1 NR2E3 HDC CRABP1 GOLGA6B HERC1 SKIC8 HDGFL3 FAM81A ZNF280D PAQR5 MRPS11 TBC1D21 INO80 TSLIG3B DNAJA4 DET1 VPS33B RAD51 SCAMP2 REC114 MEX3B UBAP1L TMEM87A MCTP2 STRA6 CALML4 RAB11A EMC7 PYGO1 POTEB NIPA2 IGDCC4 HEXA NMB ANXA2 DUT CELF6 SH3GL3 LYSMD4 SEC11A CKMT1B GOLGA6A NUTM1 MTMR10 RHOV ULK3 FES POLR2M GATM MAN2A2 THAP10 IMP3 DIS3L WDR73 USP3 CTXN2 TICRR SLC28A2 KLF13 SCAMP5 ANKDD1A GLDN C2CD4A SIN3A FRMD5 BBS4 PDE8A LTK CIB1 VPS13C SPG21 DPH6 PLCB2 LINGO1 ICE2 CLPX CIAO2A CYP1A1 ZSCAN2 TIPIN BMF ACSBG1 DNAAF4 JMJD7-PLA2G4B MTFMT RPS27L SPINT1 CGNL1 ISG20 LCTL GOLGA8B TARS3 MESP2 MYO1E TMED3 AQR RMDN3 TMOD3 CTDSPL2 GABRA5 SAXO2 TMEM202 C15orf62 DISP2 MAGEL2 LRRK1 AAGAB LACTB USP50 SNUPN SCG5 OR4F15 MKRN3 FSD2 TCF12 CKMT1A IVD FEM1B TTBK2 MEGF11 CPEB1 BLOC1S6 CCPG1 STOML1 PLA2G4B MYEF2 MFAP1 NEO1 BLM LPCAT4 GCOM1 AP3S2 RPUSD2 TTC23 CSPG4 TGM5 SHC4 IDH3A OR4F6 SPESP1 BUB1B MAN2C1 ADPGK ISLR2 PCLAF LARP6 GABPB1 ZSCAN29 LIPC RCN2 ABHD17C TBC1D2B NUSAP1 ZFAND6 COXFA4L3 SQOR RPP25 LYSMD2 GCNT3 UBL7 CD276 RBPMS2 TMC3 HOMER2 BNC1 IL16 TERB2 GOLGA8A ST20-MTHFS AKAP13 PPIB AP4E1 MRPL46 RNF111 SNAPC5 NOX5 CPLX3 ARNT2 MPI CAPN3 SEMA7A ZNF609 TEX9 PTPN9 CFAP161 SLC51B ABHD2 NTRK3 MNS1 PLA2G4E ARIH1 NPTN CCDC9B ST8SIA2 AEN MEF2A PDCD7 EPB42 TRIP4 ALDH1A3 SMAD6 ARID3B CYP1A2 SECISBP2L TRPM1 HMG20A VPS39 HAUS2 CHRFAM7A AP3B2 CHSY1 MAPKBP1 KNSTRN CIB2 PIAS1 CILP SHF ANKRD63 TTLL13 APH1B TUBGCP5 ARHGAP11B UBR1 KATNBL1 OIP5 HYPK OCA2 LINS1 TP53BP1 MINDY2 IGDCC3 AGBL1 WDR76 MEIS2 GLCE PSMA4 MGA TM6SF1 LRRC57 GOLGA8F NSMCE3 SNURF MAP1A OR4M2 CHRNA5 CHRNA7 HIGD2B B2M CYP11A1 HYKK ARRDC4 MORF4L1 RAB8B RASL12 PPP1R14D GJD2 STARD5 RORA SEMA6D CTSH NEIL1 PEAK1 UNC45A SNX33 SLC24A1 FBXL22 CEP152 TMOD2 THSD4 ACAN GOLGA6L9 GDPGP1 GOLGA6L1 MESP1 MINAR1 ANKRD34C SH2D7 RAMAC BCL2L10 TGM7 ADAM10 COMMD4 STARD9 C15orf61 KLHL25 WDR72 SMAD3 OR4N4 EMC4 CLK3 ZNF774 RAB27A CHST14 DUOX1 HACD3 RYR3 DPP8 GRAMD2A PAK6 CCDC32 NOP10 PARP16 MAPDA SPG11 FANCI ZNF770 ISLR TUBGCP4 EDC3 CHRM5 FAM227B SERINC4 FBXO22 OAZ2 IGF1R HAPLN3 ACTC1 PLEKHO2 ZWILCH SELENOS SLC24A5 EXD1 PRC1 RCCD1 RGMA ANP32A MYO9A RPAP1 LEO1 PHGR1 TMEM266 CEMIP SNX1 SPATS1 GALK2 ANPEP LOXL1 ZNF710 CERS3 ETFA CHRNA3 APBA2 GOLGA6C ISL2 SCAPER ELL3 SNAP23 MYO5C IDH2 C2CD4B EIF2AK4 UBE3A COPS2 SKOR1 GREM1 KNL1 INSYN1 CLN6 TLN2 GOLGA6L6 PGPEP1L SPPL2A SNX22 SYNM AFG2B MAPK6 FSIP1 CHD2 KBTBD13 FAM219B PLIN1 GANC MAP2K1 POLG PLA2G4F HDDC3 TYRO3 SLC28A1 HCN4 LDHAL6B GOLM2 ASB7 TRIM69 MESD GABRG3 FAM174B SLC12A6 GOLGA6D FMN1 RPLP1 BTBD1 CYFIP1

Column: pmed.1002201.s013.xlsx-HR-HER2-_deletion-14q11_2
Caption: HR−/HER2− samples in order to control for disease subtypes. Focal peaks are listed in **S4 Table**  Gistic2 results.(XLSX)  Click here for additional data file
Genes (582): EXD2 PPP1R3E MIA2 PPP1R13B NUDT14 GSTZ1 POLE2 TSHR DDX24 GTF2A1 ANG ZNF219 GZMH DORIP1 CMTM5 DICER1 RNASE13 JPH4 PPP4R4 ARF6 ZNF839 FSCB ARID4A SYNDIG1L ACOT2 PNP MMP14 SYNJ2BP-COX16 CCDC197 TINF2 BBOF1 SAMD15 CLBA1 ZFYVE1 OR4K5 PSMB11 NEMF MOK ZNF410 PIGH CCDC175 ARHGAP5 BCL2L2 TTC8 MAP4K5 NFATC4 ARMH4 BAZ1A KCNH5 FERMT2 TTC7B AP4S1 SNW1 SRSF5 PRIMA1 ZFHX2 TOGARAM1 GMFB RNASE8 WDHD1 SALL2 PTGDR SUPT16H FBXO33 TSSK4 ZFYVE26 FAM161B MIS18BP1 PPP2R5E ANKRD9 IFI27L1 VTI1B RNASE7 GARIN2 RNASE1 CYP46A1 REC8 HSPA2 TRMT61A GCH1 ACTN1 CRIP1 EXOC5 RPS6KL1 ERH SPATA7 FBXO34 GPR65 MRPL52 ADAM20 IRF9 PGF LRR1 RNASE6 FBLN5 PCK2 SERPINA5 VCPKMT ITPK1 COX16 C14orf39 OR4K14 RPL36AL MNAT1 NOXRED1 OR4N2 SERPINA4 ATG2B GPR132 TECPR2 ADAM21 TMEM253 RHOJ DLST SOS2 SAMD4A CCNB1IP1 LTB4R DHRS4 SLC7A7 PAX9 MIDEAS AKAP5 ZC2HC1C DIO2 PTGER2 OR4L1 GPR137C SLC25A21 TGM1 TMED8 L3HYPDH RNASE9 OTUB2 EVL DHRS1 TC2N RAD51B PLEKHG3 BRF1 KHNYN CDCA4 PYGL RABGGTA REM2 DCAF4 BTBD6 KLHL28 STYX LRP10 MIPOL1 OR4K2 VRK1 DAD1 BRMS1L LGMN PSME2 SUSD6 OR10G3 NFKBIA PRKD1 CMA1 WDR89 TOMM20L BATF GPR68 AMN MTHFD1 SYNE2 DNAL1 FITM1 SEL1L WDR25 DAAM1 RIPK3 NEK9 GPHN SYNJ2BP PLEK2 CDKL1 ESR2 OXA1L TMEM229B PPP2R3C CCNK CNIH1 BDKRB1 RTRAF NAA30 ATL1 RTL1 AP5M1 SGPP1 NDUFB1 CHURC1 PSMB5 SLC25A47 CIDEB CATSPERB OR4K15 TXNDC16 SLC8A3 PROX2 DHRS7 OR11H6 ZBTB25 VRTN METTL17 MAX SYNE3 OR4K1 GPX2 SPTLC2 PRMT5 PLEKHH1 TCL1A PPM1A DEGS2 RPS6KA5 MAPK1IP1L XRCC3 ALDH6A1 EGLN3 SLC39A2 MTA1 SLC38A6 LYSET STON2 FAM181A IFI27 OSGEP IFT43 SERPINA11 DHRS2 NYNRIN ALKBH1 GZMB RIN3 PLD4 AHNAK2 ASPG TMEM179 MLH3 SERPINA10 TMX1 SIX1 FCF1 RAB15 ABCD4 GALC CDH24 SLC24A4 EFS COX8C HSP90AA1 TRAPPC6B OR11H12 GSC RGS6 OR11H4 COQ6 SAV1 RNASE4 PARP2 NKX2-1 PAPOLA RCOR1 ACOT6 TM9SF1 KCNK13 PCNX1 RTN1 HAUS4 ACOT4 TEP1 FOXN3 GPHB5 GPR33 FLVCR2 JAG2 LRFN5 RAB2B NIN KLHL33 FNTB PELI2 PRORP OR11H2 EIF2S1 OR4K13 ZFP36L1 ESRRB DNAAF2 ASB2 NPC2 DACT1 TOX4 ADCY4 CDC42BPB CFL2 PCNX4 FUT8 IFI27L2 TMED10 DHRS4L2 EFCAB11 GEMIN2 HEATR5A VIPAS39 ATP5MJ ATG14 ERO1A NOVA1 MYH7 CPSF2 BTBD7 DDHD1 UBR7 AJUBA RDH11 HOMEZ NGB JKAMP PSMA3 GLRX5 TTC9 AK7 SOCS4 TNFAIP2 KLHDC1 RNF31 PPP4R3A TTLL5 FAM177A1 DYNC1H1 EDDM3A COA8 GON7 MDP1 PSEN1 CGRRF1 CPNE6 ATP6V1D HIF1A SLC25A29 CCDC85C ZC3H14 CHD8 PLEKHD1 CDC50B ACTR10 TEDC1 DLK1 PALS1 CLMN AKAP6 MED6 RNASE11 RNASE3 SSTR1 OTX2 ZDHHC22 APEX1 CHGA GOLGA5 RNASE12 DGLUCY MBIP NID2 DMAC2L FOXG1 CKB TMEM121 SERPINA12 WDR20 C14orf132 CBLN3 YLPM1 POTEM NRL CHMP4A SRP54 SDR39U1 FRMD6 STXBP6 AP1G2 CIPC NRDE2 GNPNAT1 STRN3 CTSG ISM2 HNRNPC SETD3 BCL11B PTPN21 KIF26A FLRT2 SLC7A8 JDP2 NUBPL EIF2B2 SPTB EAPP BMP4 PSMC1 UNC79 INSM2 RPL10L POTEG DCAF11 MGAT2 BAG5 CHURC1-FNTB AKT1 PNN ZBTB42 RPS29 BEGAIN CRIP2 PSME1 PNMA1 PTGR2 NDRG2 SIX4 GALNT16 LIN52 LTB4R2 TMEM260 EDDM3B SLIRP OR4M1 EXOC3L4 HEATR4 DTD2 METTL3 SERPINA3 ARG2 GSKIP PSMC6 ACYP1 TMEM63C SIVA1 POMT2 TBPL2 SPTSSA EML5 ACIN1 PPP2R5C FOXA1 L2HGDH CEP128 SNAPC1 THTPA IPO4 SERPINA9 CINP GPR135 HECTD1 SEC23A TEX22 SERPINA6 TRIM9 ABHD4 KLC1 PRKCH ANGEL1 ZBTB1 KCNK10 PPP1R36 SCFD1 MARK3 PABPN1 TCL1B TTC5 MOAP1 SLC10A1 SNX6 SYT16 C14orf180 CDKN3 CARMIL3 GPATCH2L EML1 MDGA2 TDP1 IRF2BPL RNASE10 OR4Q3 RPGRIP1 BDKRB2 AHSA1 RBM25 SLC39A9 CEBPE PIP4P1 VASH1 MYH6 OR4E2 OR4N5 NKX2-8 MAP3K9 FKBP3 SERPINA1 ABHD12B VSX2 TPPP2 TRAF3 FOS ARHGEF40 PRPF39 DCAF5 CEP170B PAPLN KIAA0586 CALM1 WARS1 OR11G2 RALGAPA1 ISCA2 SLC22A17 NEDD8 ERG28 OR5AU1 C14orf93 RBM23 ACOT1 OR6S1 TRIP11 HHIPL1 GNG2 DLGAP5 KTN1 ZFYVE21 CCDC88C NUMB COCH G2E3 OR4K17 AREL1 EMC9 CCDC198 FANCM TIMM9 TGFB3 CLEC14A ENTPD5 RNASE2 YY1 DPF3 OR10G2 NEDD8-MDP1 SIPA1L1 SIX6 BCL2L2-PABPN1 C14orf119 ADCK1 SMOC1 EIF5 DIO3 NRXN3 NPAS3 GMPR2 KLHDC2 TDRD9 LGALS3 SLC35F4 IL25 LTBP2 RIOX1 ATXN3 LRRC74A ADSS1 RDH12 PSMA6 CCDC196 TRMT5 PACS2 CCDC177 INF2 NGDN NOP9
